Gene lists read by software from the paper's tables and supplementary files (Rummagene). Names were converted to human gene symbols, whatever the organism studied; row order is not kept.

Genes (26): C3 NLGN1 NELL1 CFAP54 NEDD1 KSR2 ASCC3 PTPRA SLC22A5 SPEG RYK PRKAG2 TASP1 CNTN6 DOCK1 ZNF721 CAVIN1 EMC2 RSL24D1 KCNIP4 ICOS CCDC12 NIPSNAP1 PABPC1L DNMT1 C8orf34
Column: ijms-22-02535-s001.xlsx-ST1_cg06536614_Mval-Gene
Caption: Click here for additional data file

Genes (9): TOM1L1 ICOS WWTR1 CAVIN1 C8orf34 ASCC3 EMC2 PRKAG2 PCDHA1
Column: ijms-22-02535-s001.xlsx-ST2_cg06536614_RINTval-Gene
Caption: Click here for additional data file

Paper: PMC7961504
